Paper: PMC11346422
Source: Rummagene, which extracts columns of genes from supplementary tables. Genes are given as human symbols even where the study used another organism, and not in the table's order.

Column: BST-52-1515.nxml-Table_2-Ligands
Genes (8): BMP10, BMP2, BMP4, BMP6, BMP7, GDF11, GDF2, MSTN

Column: BST-52-1515.nxml-Table_3-Ligands
Genes (7): BMP10, BMP2, BMP4, BMP6, BMP7, GDF11, GDF2
